Paper: PMC12884747
Source: Rummagene, which extracts columns of genes from supplementary tables. Genes are given as human symbols even where the study used another organism, and not in the table's order.

Column: ADVS-13-e16015-s001.docx-3-Gene
Genes (15): ACAT1 ACAT2 DLAT GNPNAT1 HAT1 HDAC1 HDAC2 KAT2A KAT2B NAA10 NAA15 NAA16 NAA25 NAA50 NAT10
